Paper: PMC4996530
Gene lists read by software from the paper's tables and supplementary files (Rummagene). Names were converted to human gene symbols, whatever the organism studied; row order is not kept.

Column: pone.0161513.s003.xlsx-Significant-Gene_names
Caption: proteins were identified on the basis of two or more unique matching peptide sequences (**S2 File**)  List of proteins identified and proteins showing significant (adjusted p-value 0.1–0.3) fold changes.(XLSX)  Click here for additional data file
Genes (28): ALDH2, ALDH7A1, ANXA5, ARF1, ARF4, ARL1, ATP5PF, CPT1C, CRYL1, DAO, EEF1B2, FKBP4, G6PD, GSTT1, HADHA, HAO1, IVD, LSM7, MTARC1, NDRG1, PHYH, PPM1G, PRDX5, RAB1A, SCN2A, SPCS1, STT3A, TMED9

Column: pone.0161513.s003.xlsx-Significant-Human_orthologue
Genes (35): ALDH2, ANXA5, ARF4, ARL1, ATP1A1, ATP5F1C, ATP5PF, B4GALNT1, BTF3L4, CAT, CRYL1, CTSD, CTSL, DAO, EHHADH, FKBP4, G6PD, GOT1, GSTT1, H3C15, HADHA, HAO1, HBA1, IVD, LSM7, PHYH, PMM2, POR, PRDX5, RAB1A, SLC25A3, SSR1, STT3A, TMED9, XPNPEP1
